Paper: PMC9303672
Gene lists read by software from the paper's tables and supplementary files (Rummagene). Names were converted to human gene symbols, whatever the organism studied; row order is not kept.

Column: JGH-37-531-s002.docx-0-GO_0030595
Caption: out of 16 genes, and GO:0050918: positive chemotaxis [18 out of 21 genes] (Data **S4**)  Data S4. Supporting Information  Click here for additional data file
Genes (31): S100A9, CSF3R, MMP10, FPR2, C5AR1, MMP1, CCL3, IL13RA2, ADGRE2, S100A12, PROK2, CXCR2, WNT5A, FPR1, TREM1, RGS5, MNDA, CXCL13, IL1B, CCL2, OSM, TLR1, SELL, PDE4B, IL6, PTGS2, SPP1, HGF, MS4A1, S100A8, IGFBP5

Column: JGH-37-531-s002.docx-0-GO_0002688
Caption: out of 16 genes, and GO:0050918: positive chemotaxis [18 out of 21 genes] (Data **S4**)  Data S4. Supporting Information  Click here for additional data file
Genes (18): IGFBP5, PTGS2, IL1B, MNDA, CXCL13, C5AR1, CHI3L1, NCF2, IL6, WNT5A, CXCR2, HGF, FPR2, CCL2, TNFAIP6, CCL3, CEMIP, PROK2

Column: JGH-37-531-s002.docx-0-GO_1901623
Caption: out of 16 genes, and GO:0050918: positive chemotaxis [18 out of 21 genes] (Data **S4**)  Data S4. Supporting Information  Click here for additional data file
Genes (13): TLR1, CXCL13, S100A9, MNDA, HGF, C5AR1, CCL2, LRRK2, RGS5, CCL3, S100A8, IL1B, WNT5A

Column: JGH-37-531-s002.docx-0-GO_0050918
Caption: out of 16 genes, and GO:0050918: positive chemotaxis [18 out of 21 genes] (Data **S4**)  Data S4. Supporting Information  Click here for additional data file
Genes (18): WNT5A, CHI3L1, IGFBP5, C5AR1, OSM, PTGS2, SPP1, HGF, TNFAIP6, IL1B, LRRK2, PROK2, SRGN, FPR2, CCL2, CCL3, CXCL13, IL6
